Paper: PMC9478160
Source: Rummagene, which extracts columns of genes from supplementary tables. Genes are given as human symbols even where the study used another organism, and not in the table's order.

Column: 41467_2022_32905_MOESM7_ESM.xlsx-Figure_9b-Unnamed_1
Genes (12): IGF1, IGF1R, IGF2, IGF2R, IGFBP1, IGFBP2, IGFBP3, IGFBP4, IGFBP5, IGFBP6, PHLPP1, PTPA

Column: 41467_2022_32905_MOESM7_ESM.xlsx-Supplementary_Figure_10c-Unnamed_1; 41467_2022_32905_MOESM7_ESM.xlsx-Supplementary_Figure_10d-Unnamed_16; 41467_2022_32905_MOESM7_ESM.xlsx-Supplementary_Figure_19a-Unnamed_15; 41467_2022_32905_MOESM7_ESM.xlsx-Supplementary_Figure_19b-Unnamed_1; 41467_2022_32905_MOESM5_ESM.xlsx-Supplementary_figure_10-Unnamed_1
Caption: was considered significant. P value and ANOVA table analysis are provided in Supplementary Data **1**  Supplementary Data 1
Genes (7): SIRT1, SIRT2, SIRT3, SIRT4, SIRT5, SIRT6, SIRT7
